Paper: PMC12610473
Source: Rummagene, which extracts columns of genes from supplementary tables. Genes are given as human symbols even where the study used another organism, and not in the table's order.

Column: ijms-26-10797.nxml-Table_6-Predicted_Functional_Partners
Genes (10): BHLHE41, CLOCK, CRY1, CRY2, CSNK1E, NPAS2, NPAS4, NR1D1, PER2, SIRT1
